Source: Rummagene, which extracts columns of genes from supplementary tables. Genes are given as human symbols even where the study used another organism, and not in the table's order.

Genes (10): BMP1, CCL5, CXCL13, GATA4, HOXB13, MDK, OSMR, RUNX1, RUNX1T1, SNAI2
Column: diagnostics-10-00177.nxml--Transcription_Factor
Caption: We modeled 24 prognostic-related immune genes, from which 9 genes were chosen for modeling (**Table 2**)  Nine immune genes suitable for establishing a prognosis prediction model. Detailed information of each immune gene suitable for modelingCCL1DEFA3NOD2LPAFABP5CHIT1BMP1TNFSF14OSMR

Genes (11): CHIT1, FCGR2B, IL1R2, IL24, LILRB3, MDK, NOD2, PLTP, PTX3, SH2D1B, WWTR1
Column: diagnostics-10-00177.nxml--Regulation

Genes (9): BMP1, CCL1, CHIT1, DEFA3, FABP5, LPA, NOD2, OSMR, TNFSF14
Column: diagnostics-10-00177.nxml--ImmuneGene

Paper: PMC7151008
